Gene lists read by software from the paper's tables and supplementary files (Rummagene). Names were converted to human gene symbols, whatever the organism studied; row order is not kept.

Genes (218): ABHD2, ACOX3, ACTA2, ADAT1, ADCY2, ADGRB3, AGMO, AGRP, ALG9, ANKHD1, ANKRD22, AP4E1, APBB3, APOF, APP, ARF3, ARR3, ATP5F1B, ATP5PF, ATP6V0D1, AWAT1, BAZ2A, BCAP29, BCAT1, BMP5, C14orf180, CADM2, CAP1, CCNT1, CD83, CDH1, CDH3, CDK2, CEP290, CEP83, CFAP263, CHD9, CHRM2, CHST4, CHST6, CLINT1, CNR2, COBL, COL6A1, CPZ, CRADD, CRPPA, CSMD1, CSNK2A2, DBNDD1, DCAF11, DCUN1D5, DDX23, DGKA, DGKB, DHH, DIAPH3, DNAH8, DOCK4, DRC2, DRC4, DUS4L, DYNC2H1, EDA, EFNB1, EIF4EBP3, ELOA, ELP4, ERBB3, ERP29, ETV1, EVA1A, EVC, EVC2, EYS, FGGY, FHOD1, FKBP11, FUCA1, FUZ, GABARAPL2, GABPA, GINS3, GLDN, GOLT1B, GPC6, GPR78, GRHL3, GRIK2, GRM8, HACE1, HBS1L, HECTD4, HMGCL, HOOK1, HSD11B2, IFNG, IFNLR1, IGBP1, IGF1, IGFN1, IKZF4, IL22RA1, IL26, IL6, INPPL1, IPO4, ITGAD, ITK, JAM2, KANSL2, KARS1, KCNMA1, KCNRG, KHDRBS2, KMT2D, KSR2, LIG1, LMBR1L, LMBRD1, LRMDA, LRP1, LRRC1, LYSMD2, MARVELD3, MED7, MEOX2, MFSD2A, MIP, MRPL42, MTUS1, MYBPC2, MYOM3, NAA25, NAB2, NALF2, NDRG4, NEDD8, NEK10, NFATC3, NTF3, NUBPL, OTOGL, P2RY4, PCBP3, PCDH9, PCK2, PDE3A, PHLPP2, PLCB4, PLXNC1, PMEL, PNRC2, PPFIA2, PPT1, PSMD7, PSME4, PYM1, R3HDM2, RAB5B, RALYL, RASAL1, RBM19, RBMS2, REC8, RFC5, RIMBP3C, RLIG1, RND1, RPL11, RPS26, SCG3, SEMA6D, SGCZ, SIAH3, SLC26A4, SLC6A2, SLC7A6, SLC9A5, SLITRK6, SMARCA4, SOCS2, SOX5, SPRYD7, SRA1, SRSF10, STAMBPL1, STAT2, STAT6, SUOX, SYPL1, TANGO6, TAT, TCF12, TCHH, TERF2IP, THSD7A, TIMELESS, TIPE3, TMCC3, TMEM116, TMEM231, TMEM72, TMOD2, TMOD3, TOMM7, TRAFD1, TRIM13, TUBA1A, VSTM2A, WNT1, WSB2, WWP2, ZFAT, ZFHX3, ZFHX4, ZNF280D, ZNF628
Column: 40104_2025_1154_MOESM1_ESM.xlsx-Fst_top1-Unnamed_4

Genes (265): ABCD3, ABI3, ACCSL, ACOX3, ACSF2, ADGRG1, ADGRG3, AEBP2, AGAP1, AGMO, AK2, ANKIB1, ANP32A, ANTXR2, AOC3, ARFGAP2, ARFGEF1, ARHGEF10, ARHGEF10L, ARHGEF7, ARID1B, ARPC1A, ARPC1B, ARR3, ATG5, ATP13A4, ATP13A5, ATP5MC1, ATP5PD, ATP5PF, AWAT1, AZIN2, BCAT1, BCL11B, BCO2, BECN1, BEND5, BEND6, BMP5, BTG1, BUD31, C18orf63, CACNA2D3, CALCOCO2, CALD1, CAMKMT, CD2AP, CDCA7L, CDR2L, CFAP36, CHAD, CKMT1B, CLCA1, CLCA2, CLINT1, CNTD1, CNTNAP2, COA3, CORO2B, COTL1, CPA6, CPSF4, CPZ, CRADD, CRISPLD2, CRPPA, CSPP1, CSTPP1, CUL4A, CYB5A, CYB5B, CYYR1, DDB2, DGKB, DLAT, DLGAP4, DLK1, DMD, DNA2, DRC7, DST, DUSP7, EDA, EEA1, EEF2K, EFNB1, EME1, EPHA4, ERRFI1, ESR2, ETV1, EXTL3, F3, FADS6, FBXO25, FDXR, FRMPD4, FTL, FUT9, GABPA, GARRE1, GATAD1, GIP, GLI3, GNGT2, GOLT1B, GPC5, GPR78, GPRIN3, GPX7, GRB10, GRHL3, GRIN2C, GRTP1, HDAC4, HDAC9, HID1, HPCA, HS6ST3, IAPP, IFNG, IFNLR1, IGBP1, IGF2BP1, IGSF21, IL18, INPPL1, INTS9, ITGB2, JAM2, JAZF1, JMJD1C, KATNB1, KCND2, KCNMA1, KCNQ5, KLHL31, KLHL36, KMO, KRT13, KRT222, KRT23, KRT24, KRT40, LAMP1, LRRC1, LRRC59, LSM14A, MAP1A, MAP3K7, MAPK8, MEOX2, MPHOSPH10, MRPL27, MRPL39, MRPL58, MRPS16, MSX1, MTNR1A, MTPN, MYO16, MYOC, MYOM2, NALF2, NDUFS5, NFAT5, NIP7, NIPAL3, NKAPD1, NOB1, NQO1, ODF2L, OPHN1, OTOP2, OTOP3, P2RY4, PACSIN3, PADI1, PADI3, PDAP1, PDE3A, PEX1, PHOSPHO1, PIH1D2, PLCB4, PLCL2, PLEKHA5, PLEKHG7, PLET1, PNPT1, POLR3E, PPHLN1, PPIP5K1, PPP2R2B, PPP4R1, PPP4R3B, PRICKLE1, PRRC2C, PSME3, PTCD1, PTPRC, PTS, PYROXD1, RALBP1, RAPGEF6, RCAN3, RCC2, RECQL, RNF19B, ROBO2, RP1L1, RUFY2, SDHAF4, SDHD, SEC63, SELENOF, SGCZ, SH3GLB1, SHISAL2A, SLC25A16, SLC44A3, SLC45A1, SLCO1A2, SLCO1B1, SLCO1B3, SLCO1C1, SLIT2, SLX9, SMAP1, SMOC2, SNF8, SORCS3, SOX5, SS18L2, ST8SIA1, STK32A, SUGCT, SYNCRIP, TENM1, TENM4, TERF2, TET1, TEX12, THSD4, TMED6, TOX3, TRAK1, TRMT44, TUT4, TWSG1, UBAC2, UBE2Z, UMOD, UNC13C, USH1G, USP10, VAMP4, VWC2, WNK4, WWP2, XYLT2, ZFHX3, ZMIZ1, ZNF451, ZYG11A
Column: 40104_2025_1154_MOESM1_ESM.xlsx-xpehh_top1-Unnamed_4

Genes (38): ACOX3, AGMO, AGRP, BCO2, BDNF, CAMKMT, CAP1, COL6A1, CPZ, CRADD, CRPPA, DGKB, EDA, EFNB1, ETV1, GIP, GLI3, GPR78, GRHL3, GRM8, HDAC9, IFNLR1, IGF1, IGF2BP1, KCNMA1, LCORL, LRRC1, MEOX2, MFSD2A, PLCB4, SLIT2, SLITRK1, SLITRK6, SOCS2, SOX5, VWC2, WNT1, ZFHX3
Column: 40104_2025_1154_MOESM1_ESM.xlsx-overlap-Unnamed_3

Genes (168): ACER3, ACTL6A, ADARB2, ADGRL3, ADORA1, AFF2, AJAP1, ALG9, ANGPT1, ARL8B, ASB6, ATG4B, ATG4C, ATRIP, BMP2K, BRINP1, CACHD1, CACNA1S, CACNA2D1, CALB2, CALN1, CDK5RAP2, CELSR2, CENPI, CENPT, CEPT1, CFAP68, CFAP92, CLDN18, CNTNAP5, COMMD5, CPNE5, CRYAB, CTNNBIP1, CXorf65, DAB1, DDX20, DENND2D, DIXDC1, DKC1, DLG3, DNAJC1, DNAJC6, DOCK7, DTYMK, DVL1, EMC2, EMC3, ERBB4, ERC2, FAM199X, FANCD2, FDXACB1, FGGY, FMR1, FMR1NB, FOXO4, G3BP2, GFM1, GLI2, GOT2, GP9, GPAT3, GPX1, GRM2, GRM3, GRM7, HSPB2, HSPBAP1, HYDIN, IL12RB2, IL1RAPL2, IL2RG, IRAK2, ITPR1, KIAA1217, KIF21B, KIRREL1, KMT2E, KRT12, KRT13, KRT222, KRT23, KRT24, KRT40, LEFTY1, LEPR, LHX8, LONRF3, LRRN2, LZIC, MAGI2, MAN1A2, MDM4, MED12, MED27, MPP1, MRAS, MRC1, MYBPHL, MYOG, NAF1, NAV1, NCBP2, NEBL, NMNAT1, NPBWR1, NTMT1, OPCML, PCDH18, PCLO, PEX5L, PLA2G15, PLCH2, PPIL1, PPP1R12B, PTPN14, RAB43, RABGGTB, RARRES1, RB1CC1, RHOA, SALL1, SEMA3A, SEMA3D, SGF29, SHANK3, SHISA5, SLC15A2, SLC38A7, SLC44A5, SLC6A11, SLC7A3, SLITRK2, SMARCE1, SMPD3, SNX12, SORT1, SPOCK3, SPTAN1, SUSD4, SYN2, SYN3, SYT2, TAF1, TAFA5, TBL1XR1, TECRL, TENM4, TEX11, TEX264, THAP4, THUMPD3, TIMP4, TLL1, TLR5, TMEM177, TMEM35A, TMEM63A, TNNI3K, UBE2V2, UBE4B, USO1, USP13, USP4, WTIP, WWC2, ZNF438
Column: 40104_2025_1154_MOESM1_ESM.xlsx-introgression_genes_Gs-EA-Unnamed_3

Genes (414): ABCB1, ABCC1, ABCC6, ABCG1, ABI2, ABI3BP, ACTBL2, ACTN1, ACVR2A, ADAMTS17, ADAMTSL3, ADGRB3, ADGRG7, ADORA2B, ADPGK, AFF2, AFF3, AKTIP, ALG13, ANGPTL1, ANGPTL2, ANK3, ANLN, APOB, ARFGEF1, ARL13B, ARL4A, ASZ1, ATG7, ATP10B, ATP2B2, ATP6V1H, ATP8A2, B4GALNT3, BACH1, BCAP29, BDNF, BRAF, BRPF3, BRWD1, C18orf63, C1QTNF7, C8orf34, CACNA2D3, CADM2, CALHM1, CALHM2, CAMKMT, CASP2, CD248, CDC23, CDH12, CDH18, CDK14, CDK6, CDK8, CDX4, CEBPB, CEP20, CEP290, CFAP61, CHCHD3, CHMP3, CHRM2, CHRNA7, CINP, CLCN5, CLPS, CLRN3, CLSTN2, CLYBL, CNTN1, CNTN5, CNTNAP2, CNTNAP5, COBL, COL13A1, COL19A1, COL21A1, COL4A1, CPA6, CPEB2, CPNE4, CPZ, CRAMP1, CRYAA, CRYBB1, CSMD1, CTDP1, CXCR4, DBR1, DCBLD2, DCN, DCX, DDRGK1, DDX28, DENND2D, DGKB, DGKI, DIO2, DKK2, DLG1, DLG2, DLGAP2, DNAH5, DPEP2, DSCAM, DST, DTNBP1, DUS2, DUSP15, DYNC1LI2, DYNC2H1, EEPD1, EGR1, EIF3B, EPAS1, EPC2, EPHA6, ERBB4, ESR1, ESRP2, ESRRG, EZH2, FAM20C, FAM3C, FBXW2, FERD3L, FGF14, FHIT, FIG4, FKBP5, FMN2, FOXO3, FSTL5, FUT9, G2E3, GABRA2, GABRB2, GARNL3, GFRA3, GLDN, GLI3, GLRB, GPR78, GRHL3, GRIK2, GRIN2A, GRM1, GSPT2, GXYLT2, HAAO, HECW1, HEPACAM, HEPH, HES5, HRH1, ICOSLG, IFT140, IGF1, IL1RAPL1, IL2RB, ITGA9, JAKMIP2, JARID2, KCNH8, KCNJ5, KCNT2, KCTD17, KDM3A, KDM3B, KHDRBS2, KIAA0232, KIF26B, KIFBP, KIFC1, KLHL1, KSR2, LARGE1, LHFPL5, LNPK, LRRC40, LRRN2, LSM14B, MACC1, MAOB, MAP2K1, MAP2K4, MAPK13, MAPK14, MATCAP2, MBD5, MBIP, MBTPS1, MDM4, MEF2A, MEGF11, MEOX2, METTL14, MID1, MMEL1, MPHOSPH8, MPZL1, MRPL19, MSL2, MTA3, MTNR1B, MTUS1, MYBPHL, MYCBP2, MYH11, MYO19, MYO1E, MYOG, NALF1, NCOR1, NDP, NEK10, NFATC3, NIPAL3, NKAIN2, NPY2R, NRCAM, NT5DC3, NTAN1, NTNG2, NUDT3, ORC4, OSGIN1, OTOGL, P3H2, PACRG, PANK4, PAPSS1, PARD3, PCCB, PCDH11X, PCDH15, PCDHA6, PCLO, PDE1A, PDXDC1, PEDS1, PHF14, PIGL, PIK3R4, PIM1, PIP4P2, PLA2G15, PLA2R1, PLCB4, PLCL2, POPDC1, PPFIA2, PPP2R3A, PPP3CB, PREP, PREPL, PREX2, PRKCE, PRKN, PRLHR, PRMT7, PSMA7, PSPC1, PTGFR, PTGR2, PTK2, PTPRK, RABGGTB, RAD51B, RALGAPA1, RALGPS1, RALGPS2, RAPGEF2, RAPH1, RBL2, RBM46, RBP1, RCAN1, RCAN3, RCSD1, REEP1, REEP2, RELN, RGS17, RGS20, RMND5A, RNF103, RNF114, RNGTT, ROBO1, ROBO2, ROBO3, RPL7, RPS6KA3, RRM2, RRN3, RSBN1L, RSL1D1, RSPH3, RTTN, RUNX2, RYR2, SASH1, SATB2, SCAF8, SDK1, SEC61G, SEMA5A, SGCZ, SGF29, SHANK2, SLC12A4, SLC25A24, SLC26A8, SLC2A8, SLC36A4, SLC38A8, SLC3A1, SLC44A5, SLC6A11, SLC6A20, SLC9A8, SLCO1A2, SLIT2, SLIT3, SLITRK6, SMPD3, SMURF2, SNAI1, SNAP91, SNAPC5, SNTG1, SPATA2, SPIC, SPMIP7, SRPK1, SSTR4, STAB2, STARD13, STAU2, STK17A, STK32B, STK39, STX7, STXBP6, SUGCT, SULF1, SUPT3H, SVOPL, SYN3, SYNM, SYTL2, TAFA5, TBC1D22B, TBXAS1, TCEA1, TECPR2, TENM3, TENM4, TFDP2, TFG, TGM3, THSD7A, TIAM2, TJP1, TMEM178B, TMEM181, TMEM62, TMPRSS6, TMPRSS7, TNFRSF19, TPK1, TRAPPC9, TRAT1, TRDN, TRIM24, TRPC5, TSPAN4, TTC21B, TTLL9, TUBGCP5, TUSC3, UBE2Q2, UBE2V1, ULK4, USP25, USP4, USP40, UTRN, VAV3, VPS13B, VPS41, VWC2, WDR20, WDR27, WDR47, WNT9B, WWC2, XKR6, XYLT1, ZBTB34, ZBTB43, ZC3H13, ZNF385D, ZNF469, ZNF518B, ZNF521, ZNF692, ZNHIT3, ZPBP, ZSWIM7, ZWILCH
Column: 40104_2025_1154_MOESM1_ESM.xlsx-introgression_genes_Ggg-SEA-Unnamed_3

Genes (425): AARSD1, ABCB1, ABCD3, ABI3BP, ACBD5, ACTL6A, ACVR2A, ADAMTS17, ADAMTS7, ADCY1, ADCY8, ADGRB3, AFF2, ALG13, ALK, ANGPTL1, ANK3, ANKIB1, ANLN, AOAH, AOC3, ARFGEF1, ARL13B, ASZ1, ATG13, ATG3, ATP10B, ATP2B2, ATR, B4GALT5, BACH1, BCAP29, BCKDK, BCL11A, BDNF, BECN1, BICD2, BIRC6, BRAF, BRPF3, C1QTNF7, C2CD5, C2orf69, C8orf34, CACNA2D3, CADM2, CAMK2D, CAMKMT, CCDC83, CCNF, CCR10, CD164, CD28, CDA, CDC23, CDH12, CDH18, CDX4, CEBPB, CEP128, CEP290, CEPT1, CHCHD3, CHFR, CHM, CHMP3, CHRM2, CHRNB4, CHST12, CLCA2, CLCN5, CLN8, CLPS, CLRN3, CLSTN2, CLYBL, CNR2, CNTD1, CNTN1, CNTN5, CNTNAP1, CNTNAP2, CNTNAP5, COA3, COBL, COL11A1, COL19A1, COL21A1, COL4A1, CPA6, CPZ, CRAMP1, CREB3L1, CRYBB1, CSMD1, CSPP1, CTDP1, CUL4A, CYB5A, DAB1, DCAF6, DCN, DCX, DENND1B, DENND2B, DGKB, DGKI, DGKZ, DIAPH2, DLG2, DLG5, DLGAP1, DMD, DOCK4, DST, DTNBP1, DYNC1H1, EFHC2, EFR3A, EGFR, EGR1, EIF3B, EMC2, EMC3, EML5, EOGT, EPC2, EPHA6, EPHA7, ERBB4, ESR1, ESRRG, EZH1, F11, FAM120A, FAM167A, FAM20C, FAM43B, FBXO22, FBXW2, FGF13, FGF14, FIG4, FOXO3, FOXP2, FSTL5, FUCA1, FUT9, G6PC1, GABBR2, GABRA2, GABRB2, GALNT9, GARNL3, GDPD5, GFRA3, GIGYF2, GLDN, GLI3, GLRB, GPC6, GPR78, GRHL3, GRIA2, GRIK2, GRIN2A, GRM5, GSTCD, GXYLT2, HAAO, HDX, HECW1, HEPACAM, HES5, HSP90AA1, ICOSLG, IFI35, IFNLR1, IFT140, IGF1, IGFBP2, IL1R1, IL22RA1, IPO9, ITFG1, IVNS1ABP, JAKMIP2, JARID2, JPT2, KAT8, KCND2, KCNIP4, KCNJ5, KCTD17, KDM3A, KDM3B, KHDRBS3, KIF18A, KIF26B, KITLG, KLHL1, L3MBTL3, LAMA2, LANCL2, LARGE1, LHFPL5, LHX8, LNPK, LRATD1, LRP5, LRRC40, LRRC7, LRRN2, LRRN3, MAOB, MAP2K1, MAPK13, MAPK14, MATCAP2, MBD5, MDM4, MECOM, MEGF11, MEIS2, MEOX2, MESD, METTL14, MGAT4C, MID1, MMP16, MMRN1, MPZL1, MRPL19, MRPL32, MST1, MTA3, MTPN, MYBL1, MYBPHL, MYO16, MYO19, MYOM3, NALF1, NDP, NDRG4, NDST3, NIPAL3, NKAIN2, NPBWR1, NPY2R, NSMCE2, NT5DC3, NTNG2, NUP210, NXPH1, ORC4, OTOGL, PACRG, PANK4, PARD3, PARD3B, PCCA, PCDH11X, PCDH15, PCDH9, PCDHA6, PCLO, PDE1A, PDE3A, PEDS1, PEX5L, PFKFB3, PHF14, PHF20, PHF20L1, PIBF1, PIK3R4, PINK1, PIP4P2, PLCB1, PLCB4, PLCL2, PLD5, PLEKHH3, PLPPR5, PLSCR5, PNRC2, PPFIA2, PPP1R12B, PPP2R5E, PREP, PREPL, PREX2, PRKN, PRKX, PSMA2, PSME3, PTGES3L, PTGR2, PTPRC, PTPRK, PXYLP1, RAB38, RABGGTB, RALGPS2, RAMP2, RANBP17, RAPGEF2, RBM46, RBMS3, RCAN3, RCSD1, REEP1, REEP2, RELN, RETREG3, RGS17, RGS6, RIMS2, RMND5A, RNF103, RNF114, RNPC3, ROBO1, ROBO3, RPL27, RPS6KA2, RUNDC1, SARDH, SASH1, SATB2, SCAF8, SCIN, SCRN1, SEC24D, SEC61G, SGF29, SHANK2, SLC25A24, SLC26A8, SLC2A8, SLC44A5, SLC6A1, SLC9A8, SLCO1A2, SLIT2, SLITRK6, SLX4IP, SMPD3, SMYD1, SNAI1, SNAPC5, SNTG1, SNTG2, SPATA2, SPMIP7, SPOCK3, SRPK1, SRSF10, ST18, ST3GAL3, STK17A, STK32B, STX19, STX7, STXBP6, SUGCT, SULF1, SULF2, SWT1, SYN3, SYTL2, TAFA1, TAFA4, TAFA5, TANGO2, TENM3, TENM4, TFG, TGM3, THSD7A, TMEM181, TMEM62, TMPRSS6, TMTC3, TNFAIP2, TPK1, TRAT1, TRIM66, TRMT1L, TRPC5, TRPM1, TSHZ3, TSPAN12, TSPAN18, TTBK1, TUBG1, UBAC2, UBE2Q2, UBE2V1, URB1, USP4, USP40, VAT1, VAV2, VAV3, VGLL3, VKORC1, VPS13B, VPS36, VPS41, VWC2, WDR27, WNK4, XKR4, YIPF7, ZBTB40, ZC3HAV1, ZNF106, ZNF385D, ZNF469, ZNF518B, ZNHIT3, ZPBP, ZWILCH
Column: 40104_2025_1154_MOESM1_ESM.xlsx-introgression_genes_Ggg-Tur-Unnamed_3

Genes (401): ABCC1, ABCC6, ACSF2, ACTBL2, ACTN1, ACVR2A, ADAMTS17, ADAMTS7, ADCY8, ADGRB1, ADGRB3, ADORA2B, AFF2, ALG13, ALX1, AMD1, AMY1A, ANGPTL1, ANK3, ANLN, AOAH, AR, ARFGEF1, ARHGAP28, ARHGAP42, ARL13B, ASXL3, ATG3, ATP10B, ATP13A4, ATP2B2, ATR, AUTS2, B4GALNT3, B4GALT5, BCAP29, BDNF, BIRC6, BLVRA, BRF1, BRPF3, C1QTNF7, C8orf34, CADM2, CADPS2, CASR, CCDC122, CCDC77, CCDC83, CCNF, CD164, CD248, CD8B2, CDC14A, CDC23, CDC42BPA, CDH12, CDX4, CEBPB, CENPW, CEP128, CEP20, CFAP263, CFAP61, CHCHD3, CHMP3, CHRM2, CHRNB4, CINP, CLCN5, CLRN3, CNTN1, CNTN5, CNTNAP2, CNTNAP5, COBL, COL11A1, COL19A1, CP, CPA6, CPEB2, CPZ, CRAMP1, CRYBB1, CSMD1, CSMD3, CSPP1, CTNNA3, CTXN2, CUL4A, CYB5A, CYP19A1, DCN, DCX, DDX28, DENND1A, DGKB, DIO2, DLC1, DLG2, DLG5, DLK1, DMD, DNAAF1, DNAJB4, DPEP2, DST, DUS2, EEPD1, EFHC2, EGFR, EGR1, EIF3B, EMC2, EME1, EP400, EPC2, EPHA6, ERBB4, ESR1, ESRP2, ESRRG, EZH2, FAM20C, FAT1, FBXL8, FHOD3, FIG4, FMN2, FSTL5, GABRB2, GABRG3, GALNT1, GFRA3, GIGYF2, GLDN, GLI3, GPC5, GPR78, GRIA2, GYG1, HAAO, HECW1, HEPACAM, HES5, HMCN1, HPS3, HS3ST1, HSDL1, HSF4, HTT, IFT140, IGF1, IGFBP2, IL1RAPL1, IL1RAPL2, INHBA, ISX, IVNS1ABP, JAKMIP2, JARID2, JPT2, KBTBD12, KCNC4, KCNMA1, KDM3A, KDM3B, KIF5B, KIFBP, KLHL1, KPNA1, KSR2, LACC1, LAMA2, LANCL2, LAPTM4B, LARGE1, LHFPL5, LNPK, LRMDA, LRRC28, LRRC40, LRRC59, LRRC8B, LRRN2, LSM14B, LYAR, MAOB, MAP2K1, MAPK13, MAPK14, MATCAP2, MBD5, MBTPS1, MDM4, MEGF11, MEOX2, METTL14, MFSD2B, MGLL, MID1, MITF, MMEL1, MOK, MOSPD2, MPZL1, MRPL19, MRPL27, MRPL32, MSANTD1, MST1, MTA3, MYCBP2, MYLK, MYO1E, MYOG, NCOR1, NDP, NEBL, NFATC3, NKAIN2, NOX4, NPAS3, NPY2R, NRCAM, NRIP1, NRXN1, NT5DC3, NTNG2, NUDT3, NXPH1, ODR4, OLFM3, ORC4, OSGIN1, PACRG, PALMD, PANK4, PCDH11X, PCDH15, PCDHA6, PCLO, PDC, PDE1A, PDE1C, PDGFC, PDS5B, PEDS1, PIBF1, PIGL, PIGN, PIK3R4, PIM1, PIP4P2, PLA2G15, PLA2G4A, PLCB1, PLCB4, PLCL2, PLPPR5, POPDC1, PPIL6, PREX2, PRKCB, PRKN, PRMT7, PSMA2, PSMA7, PTGR2, PTGS2, PTPRK, QKI, RABGGTB, RALGPS2, RAPGEF2, RBMS3, RCSD1, REEP1, REEP2, RMND5A, RNF103, RNF114, RNPC3, ROBO1, ROBO3, RPGRIP1L, RPS24, RPS6KA3, RYR3, S1PR1, SASH1, SATB2, SEC61G, SENP6, SGCZ, SGF29, SH3BGRL, SHANK2, SLC12A1, SLC12A4, SLC26A8, SLC30A7, SLC35F3, SLC36A4, SLC38A8, SLC44A5, SLC6A1, SLC6A20, SLC9A8, SLCO1A2, SLIT2, SLIT3, SLITRK6, SMPD3, SMURF2, SMYD1, SNAI1, SNAP91, SNTG1, SNTG2, SPATA2, SPECC1, SPMIP7, SPSB1, SRPK1, SSTR4, STARD13, STK17A, STK32B, STX19, STXBP6, SUGCT, SULF1, SULF2, SWT1, SYN3, SYNM, SYTL2, TAFA1, TAFA5, TBC1D22B, TBXAS1, TENM4, TGM3, THSD1, THSD7A, TJP1, TM4SF1, TM4SF4, TMEM178B, TMEM181, TMEM229B, TMEM62, TNFAIP2, TNFRSF19, TPK1, TPR, TRAPPC8, TRAPPC9, TRIM24, TRIM66, TRIO, TRMT1L, TRPC4, TRPC6, TSHZ3, TSPAN18, TTC21B, TTLL2, UBE2V1, ULK4, USP33, USP4, USP45, USP54, UTRN, VAV2, VCAM1, VOPP1, VPS13B, VPS13C, VPS41, VSTM2A, VWC2, WDR20, WDR27, WNT7B, WNT9B, WSCD1, WWC2, WWTR1, XKR4, XKR6, ZC3H13, ZNF451, ZNF469, ZNF518B, ZNF839, ZPBP, ZSWIM7, ZWILCH
Column: 40104_2025_1154_MOESM1_ESM.xlsx-introgression_genes_Ggg-XSBN-Unnamed_3

Genes (441): AARSD1, ABAT, ABI2, ABTB1, ACVR2A, ADAMTS17, ADAMTS7, ADAMTSL3, ADCY8, ADGRB3, ADPGK, AFF2, ALG13, ANGPTL1, ANGPTL2, ANK3, ANLN, AOC3, APOB, APPBP2, ARFGEF1, ARFIP1, ARHGAP42, ARL4A, ASXL3, ASZ1, ATG3, ATG7, ATP10B, ATP2B2, ATP6AP2, BACH1, BCAP29, BCAR3, BDNF, BECN1, BICD2, BIRC6, BRD9, BRWD1, C2CD5, C8orf34, CACNA2D3, CACNB2, CACNG3, CADM2, CAMK2D, CAND2, CAP1, CARMIL1, CASK, CASR, CCDC102B, CCR10, CCSER1, CD164, CDC23, CDH12, CDH4, CDK8, CDON, CDX4, CEBPA, CEP290, CFAP44, CFAP58, CHMP3, CHRM2, CLCN5, CLRN3, CLYBL, CNR2, CNTD1, CNTN1, CNTN5, CNTNAP1, CNTNAP2, CNTNAP5, COA3, COBL, COG4, COL17A1, COL21A1, COL4A6, COL6A2, COL9A1, CPA6, CPED1, CPZ, CRACD, CRAMP1, CRIPT, CSMD1, CTDP1, CTSC, CTXN2, DAB1, DBX2, DCN, DCX, DDX60, DENND1B, DGKB, DMD, DNAAF1, DNTT, DOCK3, DST, DUS4L, DYDC2, EFHC2, EGR1, EIF3B, EIF3M, ELFN1, ELOA, EMC3, ENY2, EPC2, EPHA6, ERBB4, ERC2, ESR1, EXOSC3, EZH1, FBXL8, FBXO9, FBXW2, FERD3L, FGD5, FGF13, FGF14, FHOD3, FIG4, FMN2, FSTL5, FTCD, FUCA1, FUNDC1, G6PC1, GABRA2, GABRB2, GABRB3, GABRG3, GALE, GALNT18, GARNL3, GASK1B, GFRA3, GFRAL, GIGYF2, GLDN, GLI3, GPBP1L1, GPC5, GPR6, GPR78, GRHL3, GRIA4, GRIK2, GRM5, HAAO, HDAC9, HDX, HECW1, HECW2, HEPACAM, HEPH, HERC4, HIVEP1, HMGCL, HMGCLL1, HRH1, HS3ST1, HS3ST5, HSDL1, HSF4, IFI35, IFNLR1, IFT140, IGDCC4, IL1RAPL1, IL22RA1, IL2RB, INSC, INVS, IQSEC1, ITPRIP, JAKMIP2, JARID2, JPT2, KBTBD12, KCND2, KCNH8, KCNIP4, KCTD17, KCTD8, KDM3A, KDM3B, KHDRBS2, KIAA0930, KLHL1, LAMA2, LARGE1, LGR4, LHX8, LIN52, LIN7C, LMBRD1, LRAT, LRP5, LRRC40, LRRC8B, LRRN2, LSAMP, LSM14B, LSS, LUZP2, LYPLA2, MAOB, MAP2K1, MAPK13, MAPK14, MATCAP2, MBD5, MBOAT2, MBTPS1, MCM3AP, MCPH1, MDM4, MEGF11, MEOX2, METTL14, METTL22, MGAT4C, MGLL, MMRN1, MOSPD2, MRPL19, MRPS25, MRPS35, MTA3, MTRF1L, MYBPC1, MYCBP2, MYO19, MYOM3, NAALADL2, NALF1, NCAM2, NDP, NEK10, NEK11, NELL2, NFAT5, NFX1, NFYC, NIPAL3, NLGN3, NPBWR1, NPY2R, NR2C2, NSD2, NSMCE2, NT5DC3, NTNG2, NUDT3, NUP50, OGDHL, ORC4, OSGIN1, OTOGL, OXR1, PAH, PALLD, PARD3B, PARPBP, PCDH11X, PCDH15, PCDHA6, PCLO, PDE1A, PDE3A, PHF14, PHF3, PIGF, PIK3R4, PIP4P2, PITHD1, PLA2G15, PLA2R1, PLCB1, PLCB4, PLEKHH3, PLPPR5, PLXNA2, PMCH, PNRC2, POFUT2, POU6F2, PPFIA2, PPM1D, PPT1, PREX2, PRKG1, PRKN, PRMT7, PRXL2A, PSMA7, PSME3, PTGES3L, PTPN5, PTPRC, PTPRK, PTPRQ, PUS3, RAB38, RABGGTB, RAD51B, RALGPS1, RALGPS2, RAMP2, RANBP17, RAPH1, RBFOX1, RBM46, RBMS3, RBSN, RCAN3, RCSD1, RDH11, REEP1, REEP2, RGS17, RMND5A, RNF103, ROBO1, ROBO2, ROBO3, RPGRIP1L, RPL11, RPL27, RPL27A, RPS6KA2, RRM2, RUNDC1, RUNDC3B, SAMD12, SATB2, SCIN, SEC13, SEMA3C, SEMA5A, SF3B3, SGCZ, SGF29, SH2D6, SHANK2, SHPK, SLC12A1, SLC22A15, SLC25A24, SLC26A8, SLC2A8, SLC36A4, SLC38A8, SLC44A5, SLC4A7, SLC6A1, SLIT2, SMC1B, SMPD3, SMURF2, SMYD3, SNAP91, SNX13, SOX5, SPMIP7, SPSB1, SRPK1, SRSF10, SS18L1, STAB2, STK17A, STK32B, SUGCT, SULF1, SULF2, SYN3, SYNM, SYT14, SYTL2, TAFA5, TBC1D22A, TBCK, TBXAS1, TENM3, TENM4, TGM3, THSD1, THSD7A, TMCC1, TMEM178B, TMEM181, TMEM204, TMPRSS6, TPK1, TRADD, TRAT1, TRH, TRHDE, TRIM66, TRPC5, TRPC6, TRPV1, TSNARE1, TSPAN4, TTC29, TTLL2, TUBG1, TUBGCP5, USP25, USP4, USP45, USP54, VAT1, VAV3, VPS13B, VTI1B, VWC2, WNK4, XKR4, XKR6, ZC3H12C, ZFPM2, ZFYVE26, ZNF451, ZNF469, ZNF518B, ZNHIT3, ZPBP
Column: 40104_2025_1154_MOESM1_ESM.xlsx-introgression_genes_Ggg-JPN-Unnamed_3

Paper: PMC11806877
